Paper: PMC12533153
Gene lists read by software from the paper's tables and supplementary files (Rummagene). Names were converted to human gene symbols, whatever the organism studied; row order is not kept.

Column: ADVS-12-e09987-s001.xlsx-Table_S3-Unnamed_1
Genes (5): MDK, NOTCH2, NUCLEOLIN, SDC4, SP1

Column: ADVS-12-e09987-s001.xlsx-Table_S6-Table_S6_Expreimental_validated_receptors_of_MDK_based_on_previous_studies
Genes (12): ALK, CSPG5, GPC2, ITGB1, LRP1, NOTCH2, NUCLEOLIN, PTPRZ1, SDC1, SDC2, SDC3, SDC4
